Gene lists read by software from the paper's tables and supplementary files (Rummagene). Names were converted to human gene symbols, whatever the organism studied; row order is not kept.

Genes (7): UVRAG ULK1 BCL2 ATG13 BECN1 SH3GLB1 BAX
Column: 12032_2016_Article_869.nxml--Gene
Caption: the significance of the relative change in expression (p < 0.05), see also Table **3**  Ranking of genes according to mean relative fall in expressionBCL2UVRAGBECN1ULK1SH3GLB1ATG13BAX

Paper: PMC5199770
